Source: Rummagene, which extracts columns of genes from supplementary tables. Genes are given as human symbols even where the study used another organism, and not in the table's order.

Genes (17): ALKBH2, CYLD, DCLRE1A, DNAJC6, ERCC4, MCM3, NPM1, OTUB2, RPN1, RUVBL2, SENP2, SMURF2, TENT4A, TRIP11, UBE2E1, UBE2G2, VCPIP1
Column: ncomms6437.nxml--Gene_symbol
Caption: novel hits and 12 known TLS genes (FDR <10%; Supplementary Data 1 and Supplementary **Table 1**)  Summary of the novel TLS genes identified by the 2-stage screenALKBH2DCLRE1AERCC4MCM3RUVBL2RPN1SMURF2UBE2E1UBE2G2NPM1DNAJC6TRIP11VCPIP1CYLDOTUB2PAPD7SENP2

Genes (227): ABL1, ABL2, ACKR3, ADA, AKT2, ALKBH2, ALKBH3, ANKIB1, ANKRD50, APTX, AREL1, ATF1, ATR, BCL10, BIRC2, BRAF, BRIP1, CARM1, CBFA2T3, CBLB, CBX3, CCNB1, CCNC, CCND1, CCNH, CCNI, CCNT2, CDC25C, CDC34, CDC7, CDK10, CDK5, CDKN2C, CENPA, CENPB, CENPF, CENPH, CHEK1, CIITA, CRTC1, CYLD, DCLRE1A, DLK2, DNAJC6, DNMT1, DZIP3, E2F1, E2F2, E2F3, E2F4, E2F5, EGFR, EHMT1, EID1, ERCC4, ERG, FANCF, FBXO27, FBXO8, FCRL4, FEV, FGFR2, FOS, FOXO4, G2E3, GPC3, GTF2H3, HACE1, HDAC2, HECW2, HELQ, HIPK2, HLF, HOXC13, HSP90B1, HUS1, IL21R, JUN, JUNB, KDM2B, LIG4, LONRF3, MAD2L2, MAF, MARCHF5, MCM3, MCM4, MDC1, MEN1, MMS19, MPPE1, MSH3, MSH5, MSH6, MUS81, MUTYH, NCKIPSD, NCOA4, NOL9, NOTCH1, NPM1, NSD1, NSD3, NSMCE1, NTRK3, OLIG2, ORC4, OTUB2, OTUD7A, PARP11, PAX7, PCNA, PJA1, POLE, POLG, POLH, POLK, POLM, PRRX1, PTCH2, PTEN, RAD1, RAD17, RAD18, RAD50, RAD51C, RAD52, RAD54B, RAD9A, RAD9B, RAG1, RARA, RBL2, RBP1, RECQL4, REV1, REV3L, REXO1, RNF10, RNF112, RNF115, RNF122, RNF135, RNF141, RNF144B, RNF149, RNF150, RNF151, RNF152, RNF166, RNF40, RPA2, RPA3, RPN1, RUVBL2, SENP2, SEPTIN6, SETD5, SH3RF1, SIN3B, SKP2, SMURF2, SRSF3, SSX1, SSX2, STAMBP, STAMBPL1, SUMO1, SUPT4H1, TCF12, TCL1A, TENT4A, TENT4B, TFDP2, TLX3, TNFAIP3, TP53, TP53BP1, TP73, TPR, TRAF4, TRIM17, TRIM2, TRIM3, TRIM34, TRIM4, TRIM40, TRIM41, TRIM45, TRIM56, TRIM63, TRIM69, TRIM74, TRIP11, UBE2A, UBE2D3, UBE2E1, UBE2E3, UBE2G2, UBE2N, UBE2Q1, UBE2V2, UBE3A, UBE4B, UCHL3, USP1, USP14, USP16, USP20, USP3, USP32, USP35, USP36, USP40, USP54, USP7, VCPIP1, VHL, WWP1, XRCC1, XRCC2, YOD1, ZFYVE19, ZNF598, ZNRF1, ZNRF2, ZSWIM2
Column: ncomms6437-s2.xls-Table_S1-Gene_Symbol
Caption: Supplementary Data 1The results of the TLS-specific screen of 240 genes that were scored as candidate TLS genes in the primary UV sensitivity screen. The information includes for each gene the name, the siRNA library from which it was taken, the effect in the UV sensitivity assay (fold change and P value), the effect in the screen for the TLS assay across a 6-4 photoproduct (fold change, P value, FDR, and number of validated siRNA oligos), and the same for a parallel screen for TLS across a TT-CPD (a major UV DNA damage)

Paper: PMC4263322
